Paper: PMC8912942
Gene lists read by software from the paper's tables and supplementary files (Rummagene). Names were converted to human gene symbols, whatever the organism studied; row order is not kept.

Column: fgene-13-823075.nxml--Gene
Caption: of TNFSF15 and CD40LG were extremely decreased in the high-risk group (Figure 9 and **Table 5**)  The expression levels of NSCLC immune cell markers in the high- and low-risk groupsCD160KIR3DL1HAVCR2TMIGD2PDCD1TNFRSF25TNFSF9CD28TIGITCTLA4TNFRSF18CD44CD86TNFRSF4TNFSF18TNFSF15NRP1TNFSF4VTCN1CD200R1HHLA2BTNL2CD40CD200ICOSLGCD80IDO2BTLAIDO1LAG3CD70TNFSF14ICOSLAIR1LGALS9TNFRSF9CD276TNFRSF14CD244ADORA2ACD27CD48PDCD1LG2CD274VSIRCD40LG
Genes (29): POSTN, NR4A2, MSX2, DDIT4, ALPK2, CD36, JUNB, TLR4, SLC1A1, SHISA3, LAMP5, ITGA11, KLF4, SOCS3, MT1M, BTG2, NRK, SLC12A8, CXCL2, CLIC2, PLAU, KCND2, NDC80, SLIT3, C1orf198, KIF26B, DIO2, CSRNP1, ZNF724

Column: fgene-13-823075.nxml--Gene_1
Genes (28): ARRB1, ICAM1, OLFML1, ZFP36, WNT2, FOS, ATF3, SULF2, CA12, CEMIP, ORC1, PLA2R1, TBX18, TNFSF4, PRIM1, OTUD1, NR4A3, CCN4, FANCB, PALMD, KIF2C, DUSP1, FLRT3, MYOCD, TRPA1, MME, PER1, FOSB

Column: fgene-13-823075.nxml--Gene_2
Genes (28): NR4A1, CRABP2, TSHZ2, IL6, GRIA1, THBS2, TRHDE, LCE2C, ADAMTS12, ST6GALNAC5, SULF1, H3C7, EGR3, CHI3L1, GBP4, PDGFRL, EBF1, MAP3K8, TENM3, H2BC9, NR3C2, PSAT1, ORC6, GCNT4, TNS3, H3C8, FBXO5, UBE2C

Column: fgene-13-823075.nxml--Immune_genes
Genes (46): CD160, NRP1, CD244, HAVCR2, TNFSF15, CD274, TNFRSF18, CD86, BTNL2, CD200R1, ICOSLG, VTCN1, LGALS9, TIGIT, KIR3DL1, TNFSF18, PDCD1LG2, CD28, TNFRSF4, TNFSF9, ICOS, CD40LG, TNFRSF25, CD276, TNFRSF14, ADORA2A, CD80, TNFSF14, TMIGD2, CD27, TNFRSF9, TNFSF4, CD200, CTLA4, CD48, PDCD1, CD70, BTLA, LAG3, HHLA2, IDO2, LAIR1, IDO1, CD44, VSIR, CD40

Column: DataSheet2.docx-0-Gene
Caption: Click here for additional data file
Genes (149): CPXM2, TRIB1, FAM20A, FBLN1, CHI3L1, MT1M, SLC40A1, PER1, ITGA11, OXTR, KIF2C, TSHZ2, MEDAG, CSRNP1, SLITRK6, UBE2C, KIF26B, FBXO5, PSAT1, SOD2, CXCL2, PLAU, BOC, JUNB, FLT1, BTG2, TNS3, KIAA1217, SLIT3, ATF3, ZFP36, ICAM1, ARHGAP26, ST6GALNAC5, APOD, H3C7, MKX, GPRC5B, FBLN2, DPP4, LAMP5, ADGRG6, NDC80, ORC6, PDGFRL, KLF4, CLIC2, MME, ZNF804A, USP53, NRK, TENM3, SAT1, TRHDE, TNFSF4, ISLR, IFI27, JCHAIN, FOSB, GRIA3, PLA2R1, TMEM130, OTUD1, CCN4, SOCS3, ADAMTS12, IFITM1, CADPS, GBP4, NR4A1, CCNL1, FMN1, CEMIP, ZNF724, HTR2B, FLRT3, TMEM119, ARHGDIB, BST2, SLC12A8, THBS2, LCE2A, EGR3, GRPR, CRABP2, GRIA1, TFPI2, MSX2, SLC7A8, POSTN, TRIM55, H3C8, NR4A3, NR3C2, MYO1D, GJA1, CTH, PLXNC1, EVI2A, BHLHE40, ASPN, ERRFI1, CD36, MAP3K8, FOS, SLC2A3, DDIT4, ORC1, ALPK2, MFAP5, RPS6KA6, TLR4, OLFML1, FMOD, KCND2, C1orf198, SELENOP, DIO2, ALKAL1, IL6, ARRB1, SULF2, STK32B, PHLDB2, SLC4A4, SLC1A1, NRXN3, DUSP1, DUSP5, LCE2C, TRPA1, TBX18, PALMD, FANCB, NPTX1, NR4A2, NOVA1, PRIM1, GCNT4, TGFB3, MX2, SULF1, MYOCD, SHISA3, CA12, FABP3, WNT2, LOXL4, HAPLN1
